Gene lists read by software from the paper's tables and supplementary files (Rummagene). Names were converted to human gene symbols, whatever the organism studied; row order is not kept.

Genes (658): HTR4, KIF1B, SCAF11, ZMYM2, JPH3, SLC44A1, PCDHA10, SMOC2, SESN1, SNN, TSC1, WNT1, USP33, ZCCHC3, SOX4, BTG2, SLC12A2, HIGD1A, RSPO3, NEUROD1, CABP7, MACIR, MPPED2, SLC36A1, RAB18, KLHL20, RAF1, PEX5L, EZH1, NLK, ASXL2, ELK3, TGOLN2, PIP4P2, PLEKHA1, PRKAR2A, SYNJ1, DUS2, CPEB4, NHLH2, PNPLA6, EPB41L5, TBPL1, UGP2, TENT5B, CHST1, CHD9, GLUD1, ADCY1, CDC14B, SNIP1, ATL2, PPP6R2, ZCCHC2, RAB14, FBXO33, SNRK, SNX16, RNF11, ZFAND3, SASH1, BPTF, DCLK1, ATRX, SBF2, SPRYD4, YIPF4, SYBU, AFF1, BTBD3, INHBB, VCF1, B4GALT5, PCDHA4, TMED7, FAM81A, SMARCD2, RHOB, FNDC3B, IVNS1ABP, RAB15, TRIM3, KIF5A, ZNF362, MAT2B, CDK5R1, CMPK1, SNX27, CHEK1, SOCS6, MAPK14, KLF4, B4GALT1, GRIA3, TEAD1, USP48, MOSPD1, ABLIM3, GSKIP, PRKAA1, PDIA3, GTF2H1, PYM1, MED12L, CLASRP, EPHA7, VPS4B, IER3IP1, MAFB, PISD, CCSER2, DLGAP2, GHR, GLRX5, HSPA4L, RNF38, RBBP6, CALM2, IGFBP3, UCP3, ESR1, IGF2R, RUNX3, DYNC1LI2, LDLRAD4, RET, MNT, STXBP3, COL24A1, STK35, EVA1A, ACVR2A, ZHX3, ELMOD2, RELCH, GALNT7, CELSR2, ESRRG, SRSF11, TMEM255A, TAF4, JAKMIP1, MARCHF3, GJA1, MEOX2, PLPP1, ATP10A, ITGA5, SLC35G1, RUNX1T1, ATP6V1B2, WDR1, TFAP2C, NPAS2, SLC12A5, TNPO2, PGM2L1, CLCN5, MED19, NOG, CNOT7, PHTF2, TGM3, BCL11A, CPEB2, MAN2A1, DOCK9, ADGRL3, STRADB, KIF5B, AP2A1, RAB11FIP2, ABHD13, SLC24A3, ADNP, WDR45B, RAB10, CCNL1, USP15, PNRC1, MB21D2, SMAD3, AKAP1, ARPP19, SLC2A1, VAT1, SYT6, ZDHHC17, CREBRF, RGL1, TACC2, RAB23, SMAD7, CDCA4, SH3BGRL2, SALL1, ABR, USP6, C1GALT1, RASGEF1B, MAP2K4, RGMA, VPS37A, REEP3, EXOC5, NEFH, ST3GAL5, WDFY3, IL1RAPL1, TPPP3, CCDC126, RECK, PTER, CLTC, YTHDF2, FMR1, LRP1B, NSMF, CHST11, CLDN12, GRK6, PLAG1, PCDHAC2, LPP, PTPN3, LCOR, MMD, CACNA2D1, FBXO11, OSBPL11, ENPP5, ZNF217, TIA1, DRD1, GGA3, SNX5, ACOX1, LBR, DENND6A, ARL8B, CCND2, PRKD3, SETD3, PCDH11Y, DYNLL2, NAA15, ARHGAP12, CD28, DPYSL2, G0S2, MAP2K1, CPD, EPHB3, PHAF1, ACSL4, SYPL1, PPP2R5E, LRIG1, SEMA4C, ADAMTS18, BACE1, GADD45A, MYT1, KDM2B, CACUL1, GDA, CDK17, CDC37L1, WWP1, SMARCA2, RAB30, SKIDA1, MYO1B, YWHAB, DUSP10, MBD6, CUL2, NPEPL1, SV2A, C1orf21, HIC2, RPS6KA5, YWHAZ, INO80, HOXC8, PIANP, MITF, CCNE1, RELN, ERLIN1, GRAMD2B, ATXN1, TLK1, HBP1, PAK6, RAB5A, EIF5, IMPDH1, WDR20, CDK6, TARDBP, PRICKLE2, FCHSD1, DNMT1, KIF3A, ZBTB9, SESTD1, PATL1, PPM1D, SRPRA, RNF144B, ZBTB18, PAN3, RBMS1, SOCS5, UBQLNL, FAM43A, NIPA1, TRIM2, MARCHF2, ZBTB10, NUS1, GRHL1, BDNF, APLN, ITGAV, CAMSAP1, RTN1, PCDHA5, ATP2B2, HIVEP2, LSM12, ELL2, CNEP1R1, GAP43, LRRN3, ITSN2, PCDHA7, SSR1, EYA1, KIF21A, ARL6IP1, XPO4, EIF3A, ACVR1, E2F8, PNN, NOMO3, BCAT2, TGIF1, NAPB, LRP6, NEFM, RYBP, SCOC, E2F7, RNF145, CDK14, GULP1, UBE2Q1, RBM24, UBR3, CCDC28A, PCMT1, CFL2, FBXO8, SOCS3, ITPR1, GLUD2, RETREG2, AGFG1, TGIF2, ARHGAP21, UBE2D2, CCNT2, NEBL, ADGRF5, HERC2, CDKN1C, N4BP1, UBL3, HMG20A, MORC3, LONRF1, SERBP1, CAND1, PDIA6, HDLBP, PCDH10, PPP6C, ATG16L1, AKAP11, G3BP2, ARRDC4, ANO3, BAZ2A, LRP2, ATP6AP2, SGK1, MTF1, ANXA7, TMEM33, RAD23B, BTRC, PPIP5K2, TMEM248, CDC25A, CLIP1, VEGFA, PCDH9, DLL1, SUCO, PHF6, ZEB2, RTF1, UBE2D1, ROBO1, SDAD1, CEP350, AMPD3, FLOT2, SNAP25, JAKMIP2, DOLPP1, GPR180, PHF3, GPC6, RAP2C, USP32, KBTBD8, GOLT1B, BCL2L2, GORASP2, CHORDC1, TAB3, RAB8B, OTX2, FOXF2, REV3L, ACSBG1, DSEL, SUN2, PPARA, RSBN1, PCDHA6, PCDHA2, ADGRL2, MDFIC, MIGA1, BTBD7, CCKBR, MBNL1, PTCH1, PMEPA1, MECP2, ARMC1, CLOCK, PDZD2, RAI14, WEE1, WNT10B, NME7, PLA2G15, BAZ2B, TAF5, MPHOSPH9, ARHGAP20, LCLAT1, PSD, DNAJB9, ITGA2, PTEN, BMPR2, CSMD1, MYCBP2, BCL2, BCL3, ZNRF2, AXIN2, ADAMTSL3, LHFPL2, CD69, NSD3, NSF, BTAF1, QKI, CACNA1C, RNF138, ARID1B, RIN2, FERMT2, POU3F2, RAPGEF4, MBNL2, SUFU, SPRED1, FAM234A, PIK3R3, SEC24C, ELOVL5, CUL5, KCNJ2, HOXA10, ADAMTS3, PCDHA13, PRDM4, RNF217, KDSR, DPP10, TNRC6A, DYNC1I1, ADAMTS5, RNF4, ST8SIA3, RB1, RAB34, RNF111, SMARCC1, SLC20A2, PAFAH1B1, FBXW11, ATP2C1, ADRB2, GPR137B, RAD21, S1PR1, PDIK1L, WBP11, TMEM9B, KCNA4, ATG14, CYP26B1, CAMTA1, PHYHIPL, PKNOX1, CDK19, DOCK3, ITGA11, SKP1, HERPUD2, HSP90B1, ZFPM2, ABCB7, WASHC4, CHD7, PCDHA1, SEMA6D, PHF13, MTFR1L, SESN3, PWWP3B, KPNA3, ARRDC3, GPM6A, HOXA3, STIM2, ABCA1, NRP1, ERRFI1, TMEM50B, CAB39, DTNA, CRIM1, COL2A1, AGO1, PAPPA, BHLHE41, FGF2, PRDM13, TGFBR3, AHCYL2, KBTBD2, CBLN2, TSHZ3, WAPL, PPP1R12A, ITPRID2, CCDC88A, SPRYD3, ARFGEF1, NOVA1, CREBL2, FBXO28, PHF20, MOAP1, LHX6, NPTN, TGFA, PURB, PCDHA3, COL12A1, ZNF622, PID1, TEF, ARFGAP2, CNTN4, ANK1, INSIG1, NFAT5, CPEB3, ULK2, PIK3IP1, USP25, SYT1, C2orf42, GPATCH8, PARP16, MEMO1, SLC4A4, BAMBI, ARC, ABCC5, SULF1, LATS2, SZRD1, DMXL1, UBE4B, SIPA1L2, SLX4, YWHAH, ST18, TMEM87A, AFTPH, EDA, PTPRG, PTH, KMT5A, NF1, TRAK2, AKT3, SNX17, PDE5A, PTGER4, OTUD4, CLIP4, LMOD1, YWHAQ, LUZP1, STK33, GOLGA3, KLF13, CAPZA2, CASR, PLXNA2, KIF23, DMTF1, PCDHAC1, ANO1, NOX4, PIM1, AGO4, ZMYND11, CD164, PDK4, WRNIP1, FSTL5, PBX3, PTP4A1
Column: pone.0072264.s002.xls-HT_HE-Unnamed_1

Genes (514): SPRED1, RUNX1, ADPGK, ACBD3, TMUB1, B4GALT3, HIC2, YWHAB, BMF, TFAP2C, TET1, PPIC, CDIN1, XKR6, RAP1GDS1, NUAK1, NEBL, HAPLN1, C1orf52, DMRT3, SUCO, NTF3, GLUD2, NRK, RIOK3, MYCN, ZCCHC2, PPP1R15B, SMAD7, CCNYL1, PTGER4, HBP1, CREBRF, NASP, SLC25A24, COL4A1, BTRC, COL5A2, EPB41L5, AQP11, RALGAPA1, BDNF, ARRDC3, RIMS3, DNAJC27, TGFBR1, GDF6, COL19A1, PAN2, SLC4A4, FAM241A, MYC, RELN, UXS1, CDH5, SNX16, PPP3CA, ZBTB10, TCAIM, NF2, RNF19A, PSMA1, SFRP1, HMGA2, FBN1, LPL, AP2A1, YWHAQ, TMEM183A, PCDHA3, ADAMTS9, DNMT3B, ATXN10, TUBB2A, IGF2BP1, MFAP3, JMJD1C, ZEB2, HECTD2, ARMC8, CASR, ANKRD13C, BRSK1, SLC25A27, PDS5B, CDC34, RECK, COL24A1, PDPR, GPATCH8, HAND1, HMGCS1, RASGEF1B, ADGRL2, FBXW7, AGO4, RSBN1, MIER3, LENG8, CCNT2, EML4, UHRF2, DNMT3A, DBT, RUNX1T1, MMD, LRP1B, SLF2, ABCA1, GGA3, NAP1L5, PCDHA8, MLF1, OSBP, RSPO3, SNX27, CPEB2, PMP22, PRPF38B, NREP, SLC36A1, UBR3, ADRB3, RAB11FIP2, CREB1, RYBP, KCNN4, AGFG1, ZMYM2, TDG, USP46, BRWD3, EZH1, GCNT4, SESTD1, SGMS1, HMGCR, ATG14, TLR4, SMARCAD1, KIF21A, RBM24, COL4A4, GPAM, AKAP11, GHR, DCLK1, ZNF362, NAA15, GOLM1, CRACDL, SMIM3, AKAP12, NUFIP2, ZDHHC5, SS18L1, RNF138, CASP3, PTP4A1, AKIRIN1, TAF5, PPP3R1, WBP11, YTHDF2, RCAN2, CAV2, OTX2, FAM81A, BLMH, RAB11FIP4, SLC12A2, NEDD9, FLNB, TRIB2, HORMAD2, ZFPM2, KIF23, DLL1, FERMT2, GAB1, PTH, TFAP2D, PCDHA4, NRP2, FGF2, PXN, TLK2, EDEM3, KITLG, AGPAT4, CLP1, RLF, LRIG3, HAS3, MYO5A, SRSF1, CDKN1B, IRS1, SNAP25, ISL1, KCTD5, CAPZA1, PCDHA7, EIF3J, PPARGC1A, GLUD1, SMARCC1, CIPC, SESN1, DENND6A, ARFGEF1, LRIG2, PCDHA5, IGF2BP3, WWP1, ZCCHC3, TIMCC, PPIF, SZRD1, DHX57, FLRT3, SPTAN1, C1orf21, ANO3, DKK2, ARFGAP2, VGLL4, CDK17, ARF4, ITPR1, MDFIC, AHR, OTULIN, BZW2, GFPT2, TMEM33, HMGN3, DYNC1I1, LIN28B, RAD23B, SGK1, AP1AR, DLL4, PAFAH1B1, MED12L, COL15A1, ZNF282, CD164, EYA1, DUSP6, GPR37, EGFR, SEMA6A, COIL, DOLPP1, RNGTT, CACHD1, PISD, SRGAP1, SEMA3A, PCDHAC2, PCDHA10, SSH2, CCNE1, RET, ABCC5, CCNG1, MASP1, N4BP1, COL4A2, ING5, USP15, RBM6, GAN, RDH10, TMEM169, PCDHA2, KMT5C, COL4A3, CPD, GRB2, RPUSD3, LIMK1, SYPL1, PDIK1L, TENT2, HIGD1A, RAP2C, HTR4, DCUN1D1, LAMC1, ZFYVE26, MYLIP, DMTF1, NFE2L2, RTF1, AHCYL2, B4GALT1, SPSB4, FOXJ2, BICDL1, TAB3, CD28, LUZP1, BACE1, WSB1, SCD, TOX, SELENOI, SLITRK1, CACUL1, SLC39A11, RAB10, RGS1, ACVR1C, SLITRK6, SCAMP3, PPP1CC, MORF4L1, KDM3A, BACH1, SIPA1L2, KBTBD8, COL1A1, FCHSD1, COL5A3, ZZZ3, PTEN, CAPZA2, ANK1, TAPT1, RNF111, TBX5, ITGA2, NPEPPS, RIN2, STK40, NR2F6, AMER1, NFIA, STAG1, PLAG1, USP38, CCNJ, CYP19A1, SMC1A, MTURN, YES1, SNX4, STX16, HIF3A, ZNF583, WEE1, SMPD3, NXT2, ACVR2A, CITED2, SLC1A2, PPP1R13B, LOX, OTUD4, ANGPT2, CDC37L1, DUSP16, ZDHHC17, LGR4, AXIN2, COL3A1, DCX, INO80, UBE2N, NCBP3, COL7A1, PDCD4, DDX19A, DCP2, ACTG1, TEAD1, TRIM2, ELL2, WAPL, RNF38, NAA40, PCDHA1, SOWAHA, RSPO2, ASB7, TMEM255A, SLC20A1, FOS, DIAPH2, NXPH1, SLC35D2, PTCH1, ADRB2, CAMK2G, KMT5B, COL9A1, BACH2, DIO2, CBFB, CHSY1, OXR1, NEDD4, MAP2K4, FOXP2, GOLT1B, BMI1, GALNT7, NEK6, PCDHA6, NAV3, KDSR, TMEM178A, UBE2Q1, MED14, ZFP36L1, TRIM71, REV3L, HOXD1, COL1A2, CLDN12, COL11A1, PBX3, ERG, RAB14, PLCL2, DGKH, CAMTA1, PIP4P2, ST14, CDCA4, IREB2, DMD, SDC2, COL2A1, SOCS4, ATXN1, PCDHA13, STRADB, NSMCE4A, MAP2K1, NCOA7, ELF2, SNX24, IVNS1ABP, CDS1, EIF5A2, KCNJ2, COL6A3, ADAMTS5, CDC25A, PRKAB2, LIMD2, SETD3, IFI30, PCDHAC1, RGS7, PLEKHA1, ZNF385A, TGIF2, TCF12, GAS7, AKAP13, HDAC4, SPRY1, USP25, NRAS, TMCC1, NR5A2, MAP4K3, BIN3, NAV1, CLINT1, COL12A1, LCOR, SLC16A14, SOX9, PPM1D, EDRF1, UBE4B, SEMA6D, N4BP2L1, CEMIP2, POGLUT1, EDA, NEUROD6, SOCS6, INSIG1, SLC35G1, MARCKS, RMND5A, DRD1, PCDH9, NKRF, CYP26B1, PHF2, ARID1A, PCDHA12, EYA4, HOXA10, CLDN1, SYBU, MPZL2, POM121, VASN, LATS2, ABHD13, ST6GALNAC3, PAPPA, BCL11A, NAA25, KIF1B, TFEB
Column: pone.0072264.s002.xls-AE_AT-Unnamed_1

Genes (747): ZMYM2, TUSC2, FLRT3, GPAM, SRPRA, CDK19, ADRB2, PSD, SALL1, DYNC1I1, ACSL4, DRD1, ZBTB18, FCHSD1, NPR3, RCAN2, MAX, FOXJ2, GHR, GJA1, SUFU, MRPL9, LPL, POGLUT1, COL1A1, CDK6, PPP1CC, SLC12A2, KDSR, PPP1R3A, ASF1A, NPEPL1, RAB10, DMBX1, PTCH1, TTC38, PTH, CXCL12, SDAD1, MDFIC, SOX4, CPD, MIER3, ARMC1, INHBB, STIM2, NPEPPS, ADGRL3, SYS1, DNMT3B, GLCCI1, SMAD7, TMUB1, WDR20, UBR3, PAN2, NFIB, KDM3A, TFAP2D, MARCHF3, SLC6A14, HDLBP, ST8SIA3, RFXANK, LAMP1, FAM241A, VPS37A, SESTD1, MFAP3, HERC2, EPHA7, TFAP2C, AGFG1, RLF, HORMAD2, TFEB, CDK14, CMPK1, MORF4L1, TTYH3, KMT5A, SIPA1L2, HIC2, FAM81A, SOX5, BACE1, POU4F2, IRF4, SNX27, HERPUD2, RAPGEF4, OTUD4, PCDHA12, MB21D2, NIN, NRK, MMD, WASHC4, RGS1, LRRC4, CAV2, BDNF, G3BP2, DPP10, PAFAH1B1, CLDN1, BCL11A, FOXP2, PSMA1, NR2F6, CCNT2, BAZ2A, PELI1, IL6R, SMOC2, BAP1, ADNP, PCDH9, ZFPM2, MBNL1, PHF6, ST14, COL4A2, DNAJC27, STAG1, MFN1, FERMT2, TEAD1, CAMTA1, COL4A4, PHAF1, SNX4, ZNRF2, CPSF6, ZEB1, SUCO, KBTBD8, RAB5A, COL6A3, TMEM168, PLEKHA1, KPNA1, ITPRID2, CCNJ, CGN, DNAJB9, RSBN1, TAPT1, RTN1, USP15, KBTBD6, SKP1, IRS1, ADAMTSL3, DHX15, BAK1, SPRY2, RAD21, RAP1GDS1, NSMF, XKR6, ZFP36L1, SPSB4, CDKN1C, CLIP1, HMGN3, CAPZA2, DRAM2, UCP3, RETREG2, RET, RUNX1T1, EDRF1, VSIG4, TCAIM, ING5, INO80, GLUD2, TMEM50B, PRDM10, AKAP13, YIPF4, NEFH, RMND5A, NXT2, PCDHA6, HDAC4, TMEM33, ADGRL2, COL11A1, MED19, B3GALT2, TUBB2A, POU3F2, LATS2, RNF38, CELSR2, NRXN1, OTX2, TLK2, ARFGAP2, MAB21L2, PPIP5K2, UGP2, UBE2N, COL19A1, LHFPL2, C1orf21, ITPR1, DYNLL2, NEBL, CASR, IFI30, TSHZ3, CAPZA1, OXR1, KIF1B, LEMD3, KCNJ2, ZFAND3, GID4, TACC2, CLTC, CBX7, SLITRK1, DOCK9, JAKMIP1, TESK2, YWHAB, NUAK2, NFIA, IREB2, TRAPPC8, SASH1, AHR, CAB39, RAB23, PAPOLG, RAB30, SOWAHA, EDA, GRIA3, PDIK1L, B4GALT1, STX16, CRACDL, TAB3, ZCCHC2, NSF, PARP16, STARD13, GPATCH8, SPRED1, PDS5B, ABHD13, NME7, PCDHA5, MED12L, DCLK1, CHD7, SOCS6, MLF1, SLC4A10, PPP1R12A, NR5A2, RNF111, PPARGC1A, NACC2, SFRP1, RAP2C, WAPL, GRHL1, STAT5B, TGIF2, EVA1A, UBE2D2, SOCS5, TMEM263, RBM24, AGO4, LMOD1, ST6GALNAC3, CDH5, YWHAH, RP2, NEDD4, KITLG, LACTB, LBR, ALPK3, ZNF362, PRKD3, GLCE, HIF3A, ARHGAP20, PPP6C, KCTD5, BAHD1, ITGA2, NEFM, DPYSL2, MAN2A1, SGPL1, EGFR, RNF138, FBXO28, IER3IP1, RBM6, GOLT1B, TMEM248, EDEM3, DMTF1, SNX24, STAT3, JAKMIP2, TENT5B, SS18L1, BLCAP, GGA3, ACVR2A, MORC3, MYO1B, SYNJ1, YWHAG, DCP2, WBP11, CSMD1, CCNG1, MYCN, ADCY1, CHD9, GLUD1, SYT6, MSL2, PCDHA4, HOXA10, STX12, GOLM1, USP46, RUNX1, RELCH, BCL11B, NFE2L2, ITGA9, ZZZ3, FMR1, SLC35G1, DUSP10, ARID3B, PCDHA8, SNIP1, POM121, MTSS1, TGOLN2, DENND6A, MARCKS, NEUROD6, ARID1B, PLAG1, USP48, DMXL1, VPS4B, OSBP, MOAP1, CHST1, BMPR2, DLG2, LRP1B, PRKAB2, NAA15, CD164, SLC39A11, PCDHAC1, BTAF1, CAMK2G, COL5A2, MTURN, RASGEF1B, LAMC1, EML4, FLOT2, AKAP11, FGF2, SLC16A14, ATP6V1B2, CCNYL1, WBP2, ISL1, EZH1, ATXN1, TNRC6A, ZIC1, MAP2K1, ITGA5, TNKS2, YWHAZ, SETD3, TMEM255A, SMPD3, C1orf52, RSPO3, MAP2K4, ANO3, ARRDC3, E2F7, OSBPL8, COL5A3, GPC6, KCNN4, VCF1, COL4A1, MCFD2, HAS3, USP25, MAFB, CUL3, ANKRD13C, ESR1, DNMT3A, ZDHHC5, PCDH11Y, KLHL20, KMT5C, ASPN, FSTL5, ABLIM3, LCLAT1, RGMA, HMG20A, RYBP, ZNF282, RAB11FIP2, ATRX, TRIM3, MCL1, MAT2B, CPEB3, SSH2, PTPN9, TIMP3, TMEM87A, ARHGAP12, PPAT, MACIR, SLC2A1, CPEB4, HBP1, ARHGEF7, CIPC, CHST11, FBN1, PBX3, SZRD1, PHF20, SGK1, SPRYD4, ZHX3, SLC12A5, COL3A1, TMCC1, UBE2D1, CYP26B1, GFPT2, CCNE1, PTEN, DLGAP2, AGPAT4, NHLH2, EYA4, COL12A1, TAF5, SUV39H1, LIMK1, CD69, SNRK, PCSK6, AMPD3, SEMA6D, PLCXD3, SERBP1, COL4A3, NOX4, SLC4A4, PTER, BHLHE41, BCAT2, DLL1, FNDC3B, DKK2, ADAMTS5, CNEP1R1, PCDHA10, LDLRAD4, ST18, PDZD2, COL15A1, NKRF, DGKH, TSC1, SEMA6A, NAP1L5, CACNA2D1, TRIM2, KIF21A, SATB1, HIVEP2, MYCBP2, AQP11, SIRAL2, NCBP3, SGMS1, DYNC1LI2, PHYHIPL, ZDHHC17, ZEB2, NTF3, GRAMD2B, CACUL1, PISD, DOCK3, PPP4R4, RAI14, CDS1, RRAS2, SPRY1, MIGA1, GPR180, AP2A1, BMF, LCOR, NAV3, PTPN18, PMP22, MATN2, FOXF2, ZNF385A, JAG1, BTG2, CLDN12, PLAU, NCOA7, SEC24C, BLMH, TMEM183A, CALM2, TDG, DBT, HOXA3, SPOPL, SYPL1, CREB1, KIF5A, TMED7, CDK17, PIK3IP1, PPP2R5E, RASGRP1, PPIF, EYA1, AMBRA1, YWHAQ, CCK, ABCB7, RNGTT, SLX4, SUN2, BORA, GAP43, PEX5L, NEK6, B4GALT3, SEMA4D, WSB1, CPEB2, KIF5B, LUZP1, TARDBP, WRNIP1, PTP4A1, DUS2, CCDC126, WWP1, PPP4R3A, STRADB, ULK2, RAB34, PIM1, DLL4, FUT4, RBFOX1, RTF1, INSIG1, GALNT7, SNN, NRP2, PPP6R2, USP33, ATXN10, MYT1, DIS3L2, PCDHA3, NLK, OTULIN, ARMC8, ELL2, CDC40, HAPLN1, HMGCS1, B4GALT5, NUFIP2, SATB2, PPIC, SLC39A9, RAD23B, DCX, SESN3, TET1, NXPH1, RELN, ANK1, TMEM169, KMT5B, TRIM63, AKIRIN1, TGFBI, CD28, MED14, LGR4, HMGCR, ADAMTS9, SDC2, PCDHA7, REV3L, TIMCC, NAV1, NPTN, PTGER4, DOLPP1, NASP, KIF23, CREBRF, NREP, NR3C1, N4BP2L1, FBXW11, MEMO1, ARFGEF1, PAPPA, RNF4, GGNBP2, NAA40, SRSF1, COL1A2, ABCA1, GAB1, RAB14, KDM6A, RNF19A, ZCCHC3, KLF4, BAZ2B, SNAP25, PCDHA2, COL24A1, GRB2, AGO1, GOLGA3, PURB, SESN1, IDH1, NOMO3, PAN3, ASXL2, QKI, FAM234A, CHSY1, PITPNA, ELF2, CSNK2A1, TOP1, SLC36A1, GPR37, LSM12, BRSK1, PGM2L1, NF1, N4BP1, RBM7, YAP1, BMI1, AXIN2, AKAP1, ABHD3, ATG14, CLCN5, KLF13, ITGAV, ATP10D, SMARCC1, ELK3, UBE2Q1, EIF5, PCDHA1, KCNK3, FBXW7, HIGD1A, DIO2, SPTAN1, S1PR1, WEE1, SNX5, TGIF1, COL2A1, AMER1, COL7A1, TLK1, MPHOSPH9, PPP1R13B, COL9A1, CDCA4, ACVR1, TRIB2, UBE4B, SKI, PNN, PRDM13, HTR4, AP1AR, JMJD1C, LHX6, AHCYL2, ARID4B, RB1, RAB15, MECP2, TEF, NOVA1, RECK, BTRC, GDA, PPM1D, PCDHA13, SLC44A1, BRWD3, PCDHAC2, PIP4P2, NSD3
Column: pone.0072264.s002.xls-AT_AE-Unnamed_1

Genes (352): MTMR2, CD47, ST8SIA3, TRIM45, TULP4, SOX18, PHYHIPL, MFSD1, SERPINB13, ENOX2, LARP6, HBEGF, CLEC4M, ICE2, MGRN1, RAB23, ZDHHC23, DDX21, KPNA3, TMEM215, SLU7, POMT2, SLC25A43, ARL14EP, C5AR1, IL2RB, RASSF6, SUMO4, STARD13, ANAPC16, ZNF605, IL1RAP, LMBRD2, AP2B1, CSNK1G3, USP16, TMCO1, SLC1A3, SYNJ1, ICA1L, GOLGA8A, ECM2, CBLN4, CIMAP3, AKAP12, FAM3C, FGF2, POGZ, ARHGAP19, UBE3B, VPS41, CTPS1, NOL11, TP53BP1, IREB2, NSL1, CCDC149, CREB5, RGS2, PTPRJ, POLR3GL, NUP160, CCSAP, GOPC, HPGD, G2E3, FBXO36, LYVE1, ST7L, SAMD5, CD226, SLC4A5, KBTBD8, NETO1, GGT7, SRGAP3, PGAP1, FUT9, PLCXD3, HCFC2, RSBN1, MGAM, MAP4, DCAF8, TMEM117, EPHA4, CPED1, MRPS30, IKBIP, CBR4, SLC60A1, ZNF451, CRBN, MGAT4A, RAI2, CDC14B, LCMT2, BTG1, MPP7, ZFAND6, WWOX, ATP6V0A4, TDG, SP100, ZCRB1, YKT6, FAM204A, ZC3H6, CLMP, NUP62, SLC66A3, REEP1, PCBD2, GALNT13, RAPGEF6, NAP1L1, STAT1, DMC1, AQP4, ETNK1, ABCB10, ZNF664, SRSF7, WASHC5, MCPH1, DPP8, GNPTAB, COL19A1, TPM3, CAP2, RAP2A, FAM177A1, OSBPL1A, GNL3L, ZNF507, MAD2L1, EOMES, PARP8, CYBRD1, BCCIP, STRAP, EIF5, RRM2, PTCH1, CDV3, UBL3, CLN5, AIMP1, MRPL50, ASB4, CCDC73, SUMO2, CHEK1, CILK1, ZNF260, SETD6, USH2A, SKP1, CNOT4, ADCY7, PLD5, TRAT1, NOL3, PRMT3, MAP3K2, LIMD1, HHLA2, TRIM59, FNDC3A, RFFL, EML1, CASP7, GYPA, XRN1, SURF6, CCL21, LYRM7, PHLDB2, HMGB1, CLINT1, KMT5B, SH3BP5L, SNRNP40, DHX35, ATXN10, TMEM263, CSGALNACT1, CPNE8, CLSTN2, ARHGAP44, EEA1, EPS8, PRPSAP2, RELN, MPZL1, CALHM5, SLC2A13, C1RL, TTC3, TRIB1, HCN1, GNPDA2, ZSCAN22, CCDC62, ATRN, COG6, DCTD, HEYL, SBF2, CTBP2, KAT6B, HIGD2A, DIAPH2, CDC45, ARL8A, OFD1, ASAP2, HBP1, WDR35, ANXA13, IKZF1, DCLRE1B, TXNDC9, UTP14C, DCBLD2, EIF4G2, ZNF91, ITGA2, MS4A2, ZMYM5, PFKP, QSER1, DEPDC5, TPK1, TNKS, LNX2, NCOA7, ZNF235, SHISA3, RNF103, CDH5, FAM222B, ABCD2, HTRA2, MRTFB, EIF4B, GOLGA1, SPRTN, PPFIA1, REDIC1, RNASEL, UBA6, GRAMD2A, SLC71A2, LGR4, CASP10, PRRG1, MAP7D2, SGPP1, PLS3, SLCO1A2, SLC5A3, KLHL18, UBXN4, RAP1A, LHFPL5, SNTB2, ARFIP1, NUDT12, TMEM43, ZNF436, MCC, FAM13B, CCDC77, TAFA2, KRTAP4-1, TIPRL, HSPH1, DYDC2, FGF12, KLRG1, CDC27, PUM2, IPO8, BPNT1, KIAA0408, THAP9, TRMT13, SLC9A6, MIS12, KANSL2, TM4SF20, DLGAP2, LIN54, CUL5, TRHDE, SH2D1A, BRMS1L, SLC25A24, GTPBP8, FAM47C, USP25, ERP44, TMEM106C, ZNF655, MSS51, ZNF480, ARX, ERLIN2, SARAF, METAP2, ZNF562, DNAJB14, TBC1D8B, APOOL, CHD7, SYT4, RAB3IP, SNX31, MPPE1, IFIT5, SLC12A2, ERRFI1, TSPYL5, ALCAM, CTSC, RAP2C, VASH2, TYW5, FKTN, SMAD2, NAALADL2, SLC1A2, KBTBD3, STX16, MALT1, GJA3, ITM2B, TRIM6, SRGN, DMRT1, PABPC5, BCOR, FHIT, EIF3J, ADAMTS5, RBFOX1, MTR, DMAC1, GABARAPL2, CXCL11, NR4A3
Column: pone.0072264.s002.xls-HE_AE-Unnamed_1

Genes (241): SLITRK1, BMI1, LCOR, MFAP3, KMT5B, PSMA1, TIMCC, PDS5B, MAP2K4, NFE2L2, BCL11A, ARFGEF1, BACH2, NREP, PCDHA2, NASP, PPIF, CCNYL1, ARRDC3, FOXP2, CAMTA1, DIO2, SFRP1, POM121, MED14, MED12L, SLC39A11, C1orf52, HIF3A, GOLM1, AKAP13, AHR, FBN1, ZNF385A, DCP2, B4GALT3, PTGER4, CLDN1, ADAMTS9, ZDHHC5, NRP2, PTP4A1, COL1A1, SPRY1, RAP2A, SNX24, ST6GALNAC3, MORF4L1, SUCO, HDAC4, COL4A1, PPP1CC, SMARCC1, SGMS1, SZRD1, RNGTT, RGS1, RELN, PTEN, GPAM, PCDHA1, PCDHA7, NR5A2, PCDHA6, PCDHA8, SOWAHA, EYA4, ZNF362, SDC2, HORMAD2, INSIG1, BDNF, LAMC1, SRSF1, ABCA1, STX16, DKK2, FOXJ2, MYCN, RUNX1, SEMA6A, TMUB1, SMPD3, TFEB, COL3A1, TBX5, PMP22, UBE2N, CREBRF, MMD, ATXN10, KDM3A, AGPAT4, OXR1, CAPZA1, COL15A1, HMGCS1, SON, ZMYND11, NEUROD6, CREB1, NAA40, PPM1D, HOXA10, DENND6A, NEDD4, NCBP3, CHSY1, CDH5, COL6A3, AKIRIN1, MTURN, SNX4, GTF2H1, UBE2Q1, ZNF282, NFIA, TAPT1, COL4A4, COL2A1, COL1A2, OTULIN, DBT, YWHAB, RYBP, PCDHA12, PRKAB2, KLF11, ELAVL2, GAB1, CRACDL, RAP1GDS1, TEAD1, STAG1, SOCS6, COL11A1, OTX2, POGLUT1, SNAP25, NCOA6, COL5A2, CCNJ, NEK6, DNMT3B, IRS1, WSB1, IFI30, EDEM3, HOXA3, PCDHA10, LIMK1, ISL1, DCX, RMND5A, AMER1, DGKH, SLC38A2, BLMH, SS18L1, CAV2, ANKRD13C, ZDHHC17, TAB3, NAV1, CIPC, LPL, FAM241A, PCDHAC1, NAV3, SGK1, TDG, TRIB2, AQP11, COL4A2, OSBP, TMEM183A, COL19A1, PCDHAC2, HAPLN1, NPEPPS, MLF1, EGFR, NRK, PPIC, TET1, PDIK1L, TMEM169, NKRF, RCAN2, BRWD3, ELL2, MIER3, DLL4, RNF38, GFPT2, HMGCR, HAS3, ELF2, BRSK1, DNMT3A, BAZ2B, ZFP36L1, IREB2, TMCC1, FBXW7, NR2F6, TLK2, GALNT7, SLC16A14, NAA15, COL5A3, KMT5C, ING5, N4BP2L1, CCNG1, EYA1, NXT2, CAMK2G, RNF19A, KITLG, JMJD1C, ANKFY1, SESTD1, CCNT2, PCDHA3, GPR37, XKR6, EDRF1, ARMC8, ST14, PAFAH1B1, USP46, GRB2, MARCKS, ANK1, CDS1, DNAJC27, FLRT3, TFAP2C, NCOA7, ZZZ3
Column: pone.0072264.s002.xls-AE_HE-Unnamed_1

Paper: PMC3838410 (part 2 of 2)
